Paper: PMC10298473
Gene lists read by software from the paper's tables and supplementary files (Rummagene). Names were converted to human gene symbols, whatever the organism studied; row order is not kept.

Column: ijms-24-09850.pdf-2-Unnamed_1
Genes (17): CD84, CDKAL1, CTNNA2, FCGR2A, GEN1, HLA-A, HLA-C, HTR2A, IL12B, IL17RA, IVL, LY96, MAP3K1, NFKBIA, SLC9A8, TLR2, ZNF816

Column: ijms-24-09850.pdf-6-Unnamed_3
Genes (17): ADAM33, AGBL4, C9orf72, CHUK, ERAP1, GEN1, HLA-C, HTR2A, IL12B, IL13, IL17F, IL1B, STAT4, TIRAP, TLR5, TNFAIP3, ZNF816
